Paper: PMC11153176
Source: Rummagene, which extracts columns of genes from supplementary tables. Genes are given as human symbols even where the study used another organism, and not in the table's order.

Column: main.nxml-Table_2-Gene_Symbol
Genes (14): AIM2, CASP6, CASP7, FADD, GSDMD, IFNG, MLKL, PSTPIP2, PYCARD, RBCK1, TAB3, TNF, TNFAIP3, ZBP1

Column: mmc1.docx-0-Gene_symbol
Genes (7): AIM2, CASP6, CDK1, MEFV, NFS1, RIPK3, ZBP1

Column: mmc1.docx-0-Gene_symbol_1
Genes (7): CASP1, CASP8, FADD, IFNG, PYCARD, RIPK1, TNF

Column: mmc1.docx-0-Gene_symbol_2
Genes (7): MAP3K7, NLRP3, PSTPIP2, RBCK1, RNF31, TAB2, TNFAIP3

Column: mmc1.docx-0-Gene_symbol_3
Genes (7): CASP7, GSDMD, IRF1, MLKL, PARP1, TAB3, TRADD

Column: mmc2.docx-0-Name
Genes (8): CASP6, CASP7, FADD, GSDMD, MLKL, PYCARD, RBCK1, TAB3
